Paper: PMC3946482
Gene lists read by software from the paper's tables and supplementary files (Rummagene). Names were converted to human gene symbols, whatever the organism studied; row order is not kept.

Column: v1.xml-Table_1-Gene
Genes (11): NFKB1 FBXW7 MAP3K14 IL1RAPL2 TLR7 IRAK2 CARD11 PRKCA TNFRSF1B TAF3 TNFSF10

Column: v1.xml-Table_2-Case_Group
Genes (14): PLCG1 IL1RAPL2 IRAK2 TNFSF10 FBXW7 TAB2 CARD11 PRKDC IL1RN TAF4 TAF3 MAP3K7 TRAF2 TLR5

Column: v1.xml-Table_3-Case_Group
Genes (27): MAP3K14 TLR1 NFKBIZ CD3E ELP1 PPARG IL1A IL1RN PRKDC TLR7 ARRB2 TNFRSF1B PRKCA TLR10 F2R NFKBIB AKT1 HNRNPAB PTPN13 PRKCQ TLR3 BCL10 PIK3R1 PRKCZ TNFSF10 CARD11 CD247
